Paper: PMC9675555
Gene lists read by software from the paper's tables and supplementary files (Rummagene). Names were converted to human gene symbols, whatever the organism studied; row order is not kept.

Column: jciinsight-7-155296-s024.xlsx-HB-EGF-Gene_Symbol
Caption: Supplemental data set 3
Genes (185): FOSL1, ADGRL4, PLVAP, CSRNP1, PDE2A, ZNF331, ATF3, ANK2, SH2B3, ETS2, ITPRIP, FAM162B, ADAMTS1, FAM43A, SOCS3, CSF3, TEK, TMEM273, FFAR3, DIPK2B, KDM6B, SPRY2, STX11, JUN, OSM, C2CD4B, MEOX1, GEM, VSIR, S1PR1, LRRC70, MMRN2, SOX7, CLEC1A, DUSP2, IER2, ROBO4, GPR4, CLEC14A, RHOJ, MYCT1, VWF, CCL3, ZEB2, PRXL2C, SRF, SHE, DLL4, NR4A1, EGR3, STARD8, CNRIP1, SELP, BCL6B, CAV1, TNFRSF1B, RNF122, LHFPL6, MFAP4, FAM110D, IL13, NR4A2, ZFP36L2, PTGER4, GFPT2, SGK1, APOLD1, ADAMTS4, FLI1, OAF, ELK3, ARAP3, CCL14, ENG, JUNB, KLF6, EPHA2, SLC25A25, ADAMTS9, LDB2, CAV2, PLPP3, NLRP3, C5AR1, CD93, DLC1, MAFF, GPR183, PECAM1, FOSL2, ARHGEF15, ARHGAP31, EBF1, ITGA5, INPP1, EGR1, MMP19, GSN, TAMALIN, DLL1, COL15A1, BTG2, SRPX, IL1B, HAS1, CREM, TNFAIP3, HAS2, KLF4, HLX, SOX17, CCL2, ADGRF5, EMP1, DUSP1, TSPAN7, GNG11, ZFP36, EPAS1, CH25H, MEDAG, C11orf96, TWIST2, SRGN, CCL4, PALMD, ACVRL1, SCARF1, PREX2, SPRY1, EGR2, FOSB, IGF1, MRGPRF, NPR1, TMEM88, CIMAP1C, ERG, CXCL3, CCL23, CXCL2, ADGRA2, SELE, KLF2, MCTP1, FOS, THBD, ECSCR, CCN1, CD200, CD34, CD69, PLK3, G0S2, MAGEB16, ESAM, FPR1, SERPINE1, SNAI1, EGR4, PPP1R15A, NFIL3, ACKR1, BMX, TNXB, RGS16, ID3, CMA1, IL6, SHANK3, SLC2A3, CDH5, SVEP1, RGS1, TRIB1, EMCN, KCTD12, DUSP7, GPR42, TIE1, PALM2AKAP2, NR4A3, JAM2, RASD1, CORO2B
